Paper: PMC7852309
Gene lists read by software from the paper's tables and supplementary files (Rummagene). Names were converted to human gene symbols, whatever the organism studied; row order is not kept.

Column: mmc2.xlsx-A_Human_genes_with_no_ortho-Gene_Symbol
Caption: but not a human gene. There were 296 human genes with no Drosophila ortholog (**Supplementary Table 2**)  Supplementary Table 2Human and mouse genes with no Drosophila orthologA. Human genes with no Drosophila orthologs predicted.B. Mouse genes with no Drosophila orthologs predicted
Genes (294): IL17F, HBEGF, TNFSF4, CSTB, DPT, IGFBP7, ITIH1, MUC21, INSL5, MMRN1, TCHHL1, IL36A, S100A7, CCL14, IFNA5, CSHL1, HRNR, HAPLN2, MFAP5, AMELY, ITLN2, FGFBP1, CCL23, EREG, IL36RN, TNFSF14, NTF4, IFNW1, IFNA8, IL15, C1QTNF1, COL28A1, ZPLD1, NRTN, CXCL2, CST1, CTF1, IGFBPL1, PF4, CST3, CCL22, IL22, C1QTNF9B, ELN, S100A7A, FLT3LG, LTB, COL10A1, ISM2, CXCL6, CXCL8, IL3, XCL2, FLG2, C1QA, BRINP3, IFNA2, SRGN, MATN4, CCL26, C1QB, SRPX2, IL11, HYAL4, IFNB1, HAPLN3, TNFSF15, CST4, C17orf58, CST9L, PODN, CXCL5, CCL4L2, CST5, EMILIN1, CCL27, MDK, CST2, C1QTNF9, S100B, PAPPA, MGP, IL18, S100A5, VWA5A, IFNK, VWA3A, IL17C, IL12B, HAPLN4, IFNA1, CXCL13, FGFBP2, CCL19, COL12A1, SFTA2, MUC22, ELFN1, PSPN, TNFSF9, CCL3L3, IFNA21, BTC, CCL7, VWA3B, CXCL1, S100A12, CST7, CCL3, EMID1, IL7, MUC15, CRLF1, S100A2, IL26, LGALS16, COL8A1, FASLG, DCN, LTA, CXCL3, EMCN, S100A10, IL2, LEP, CSTA, TNFSF10, CCL2, C1QTNF6, IL25, EBI3, GDNF, ITIH3, EMILIN2, P3H2, RSPO2, ARTN, IL10, IL38, EPGN, CCBE1, CST8, CSF2, ITIH5, ITIH6, S100A11, CRLF3, CXCL9, IL12A, NTF3, CCL18, KAZALD1, INSL6, IL13, S100Z, CCL24, ECM1, CCL5, TECTB, CSF3, SRPX, CRNN, OPTC, THPO, HAPLN1, VIT, P3H1, PARM1, BDNF, COL8A2, IFNA16, PODNL1, XCL1, IL9, IFNA6, IFNA17, S100A14, VWA5B1, S100P, IFNA10, CSTL1, CCL8, P3H3, PF4V1, GH1, CXCL11, CCL25, MUC3A, CCL17, MUC13, HHIP, S100A3, OTOL1, C1QTNF4, TGFA, IFNA4, S100A16, CLCF1, IL36B, ITIH4, S100A9, CSPG5, CILP2, AMELX, CXCL10, ITIH2, CCL20, CCL1, CCL13, BGLAP, CSH2, GH2, CXCL14, IFNA14, CCL4, VWA5B2, S100A1, CCL15, PPBP, AREG, KITLG, GREM1, S100A6, ZP3, ITLN1, SPAM1, MEPE, IL36G, CTHRC1, IL23A, TNFSF8, IL1B, FNDC8, HYAL2, IFNA7, TNFSF11, CCL16, MATN1, C1QTNF8, IL17D, CCL11, MFAP3, S100G, CSF1, CXCL12, CST6, AMBN, CCL4L1, COCH, IL1A, SFTPC, LIF, COL6A2, MUC8, CSH1, IL17B, IFNA13, S100A4, CNTF, S100A8, NGF, BRINP2, TNFSF18, C1QC, S100A13, IL20, IL19, IL5, POMZP3, CST11, IL37, KNG1, CCL28, CCL21, PTN, ELFN2, HYAL3, CST9, HYAL1, IFNG, IL34, FGFBP3, CLEC19A, IL24, IL17A, PAPPA2, MUC20, MFAP2, ADIPOQ, IL1RN, IL6, EDIL3, IFNE, MFGE8
